Source: Rummagene, which extracts columns of genes from supplementary tables. Genes are given as human symbols even where the study used another organism, and not in the table's order.

Genes (23): AKAP12 APOE CALM3 CLASRP CLMB COCH CYP2R1 DCPH1 FAM43A GPC6 GPR180 HTATIP2 KHDC1 KLF5 KPTN MZT1 PLA2G4C RAB28 SERPINB9 TGDS TULP3 WNT5B ZNF224
Column: 42003_2019_Article_329.nxml--Gene_ID
Caption: regions of the genome and possibly contribute to multiple myeloma etiology by affecting gene expression**1**  Genome-wide association study (GWAS) summary-data-based Mendelian randomization (SMR)RAB28RIP1TULP3CALM3KPTNPLA2G4CCCNB1lP1GPC6COCHCYP2R1NKX3–2KHDC1HTATIP2C6orf211GPR180SERPINB9TGDSMZT1AKAP12KLF5ZNF224APOEWNT5BC16orf74CLASRPFAM43A

Genes (12): CSMD2 IRF8 KCNA5 NCAM2 NELL1 PMEPA1 RMND1 RUNX1 SLC8A2 TGDS TTC5 ZNF229
Column: 42003_2019_329_MOESM1_ESM.xlsx-Sheet1-Unnamed_4
Caption: Two quality controlled sets of genotyped data consisting 2282 cases and 5**1**  Supplementary Data 1

Paper: PMC6399257
